Gene lists read by software from the paper's tables and supplementary files (Rummagene). Names were converted to human gene symbols, whatever the organism studied; row order is not kept.

Genes (967): AAAS, AACS, AATF, ACADS, ACTR10, ACTR1A, ACTR1B, ADAMTS9, AGPAT2, AHI1, AHSP, AJUBA, AK5, AKAP7, AKAP9, AKT1, ALDOB, ALMS1, ALOX12B, ALPK1, ALPK3, ALS2, ANAPC1, ANAPC10, ANAPC11, ANAPC13, ANAPC2, ANAPC4, ANAPC7, ANKAR, ANKRD26, ANKRD31, ANTXR1, ANXA11, AP1M1, APC, APEX1, APOA4, APOL6, APPL1, ARHGAP29, ARHGAP40, ARHGEF10, ARL2, ARL2BP, ARL3, ARL6IP6, ARRB2, ASIC2, ATG4A, ATG5, ATR, AUNIP, AURKA, AURKB, AURKC, AVEN, B9D1, B9D2, BAALC, BARD1, BBC3, BBOF1, BBS1, BBS4, BBS5, BBS7, BCAR3, BCKDHB, BCL2L1, BCO1, BICD1, BICD2, BICDL1, BIRC6, BLOC1S2, BLOC1S6, BLTP1, BLTP3A, BMX, BNC1, BRAF, BRCA1, BRCA2, BRMS1, BRMS1L, BRSK1, BTBD8, BTN3A3, BUD31, C10orf90, C2CD3, C9orf40, CABCOCO1, CALCR, CALM1, CALM2, CALM3, CAMK2G, CAMKV, CAPRIN2, CAPS2, CASP3, CASP8, CATSPER4, CATSPERD, CCDC102A, CCDC14, CCDC15, CCDC34, CCDC57, CCDC60, CCDC61, CCDC66, CCDC77, CCDC88B, CCHCR1, CCL13, CCNA1, CCNA2, CCNB1, CCNB2, CCND1, CCNE1, CCNE2, CCNF, CCP110, CCSAP, CCSER2, CCT4, CCT5, CCT8, CD300E, CD82, CDC14A, CDC16, CDC20, CDC25B, CDC26, CDC27, CDC42BPG, CDC45, CDC6, CDCA4, CDH15, CDH23, CDH3, CDK1, CDK11A, CDK11B, CDK2, CDK5RAP2, CDK5RAP3, CDKL2, CDKN1A, CEMIP, CENPE, CENPF, CENPH, CENPU, CEP104, CEP112, CEP120, CEP128, CEP131, CEP135, CEP152, CEP162, CEP164, CEP170, CEP19, CEP192, CEP20, CEP250, CEP290, CEP295, CEP350, CEP41, CEP43, CEP44, CEP55, CEP57, CEP57L1, CEP63, CEP68, CEP70, CEP72, CEP76, CEP78, CEP83, CEP85, CEP85L, CEP89, CEP97, CETN1, CETN2, CETN3, CFI, CHAF1B, CHEK1, CHEK2, CHGB, CHMP1A, CHMP3, CHPF, CHST15, CHSY1, CHUK, CIART, CKAP2, CKAP2L, CKAP5, CLASP1, CLDND1, CLEC11A, CLEC17A, CLIC4, CLIP1, CLMB, CMYA5, CNTLN, CNTN2, CNTNAP2, CNTRL, CNTROB, COLEC10, COP1, CPA4, CRABP1, CRACR2B, CRB3, CRISP1, CROCC, CRYAB, CSK, CSNK1A1, CSNK1D, CSNK1E, CSNK2A1, CSNK2A2, CSNK2A3, CSPP1, CTAG2, CTBP1, CTCF, CTNNB1, CTNND1, CUEDC1, CUL1, CYB5B, CYB5D2, CYSRT1, DAPK1, DAPK3, DCAF12, DCAF13, DCAF6, DCTN1, DCTN2, DCTN3, DCTN4, DCTN5, DCTN6, DCX, DDHD2, DDX11, DENND10, DENND3, DHRS1, DIS3L, DISC1, DLGAP5, DMGDH, DNAAF1, DNAH9, DNAJC8, DNAL1, DNAL4, DPF2, DPYS, DYDC1, DYNC1H1, DYNC1I1, DYNC1LI1, DYNC1LI2, DYNC2I1, DYNC2I2, DYNLL1, DYNLL2, DYNLRB1, DYNLRB2, DZIP1, DZIP1L, ECPAS, EDRF1, EEA1, EFEMP2, EIPR1, EMILIN1, ENGASE, ENKD1, ENO2, ENTR1, EP300, EPB41, EPM2A, ERCC6L, ESPL1, ESRP2, EWSR1, EXOC3, EXOC6, EXOC7, EYA4, FAM110A, FAM110B, FAM110C, FAM161A, FAM241B, FBF1, FBXL7, FBXO40, FBXW11, FBXW5, FEZ1, FITM1, FKBP11, FLII, FLOT1, FOXJ1, FRMD4B, FRMD5, FRMD8, FTCD, G6PD, GADD45A, GAL3ST4, GALNTL5, GDI2, GGT6, GIMAP5, GIMAP7, GINS4, GIT1, GKAP1, GLS2, GLYAT, GOLGA3, GP1BA, GPR132, GPR62, GPRC5C, GPS1, GPSM2, GPX7, GRB10, GRB2, GSK3A, GSK3B, GSTM2, H3-3A, H3-3B, HAP1, HARBI1, HASPIN, HAUS1, HAUS2, HAUS3, HAUS4, HAUS6, HAUS7, HAUS8, HBEGF, HDAC1, HGF, HIPK1, HIPK2, HMGB4, HMMR, HNF4G, HOOK3, HSCB, HSD17B14, HSF1, HSP90AA1, HSPA1A, HSPA1B, HSPA2, HSPA8, HTT, HUNK, HYLS1, ID1, IFFO2, IFT20, IFT74, IFT80, IFT81, IGFBP4, IKBKB, IL17RB, IL1RN, IL33R, IL6, INCENP, INPP1, INPP4B, INVS, IPO5, IPPK, IQCB1, IRAK1BP1, JTB, KATNA1, KATNB1, KCNJ3, KCNK10, KCTD16, KCTD4, KDM4A, KEAP1, KIAA0319, KIAA0408, KIAA0586, KIAA0753, KIF11, KIF13A, KIF14, KIF15, KIF20B, KIF23, KIF2A, KIF2B, KIF3A, KIF3B, KIFAP3, KIFC1, KIFC3, KLHL14, KLHL21, KNG1, KNSTRN, KNTC1, KPNA2, KPNA6, KPNB1, KRT18, KRTAP27-1, KXD1, LATS1, LATS2, LCA5, LCK, LCOR, LDLRAP1, LGI2, LIPT2, LNX1, LONP1, LONRF1, LRRC45, LRRC7, LRRCC1, LSP1, LZTS1, MACROH2A1, MAD1L1, MAD2L1, MAEA, MAF, MAK, MAP1A, MAP1B, MAP2K1, MAP2K2, MAP3K11, MAP4, MAP4K3, MAP6, MAP7D3, MAPK1, MAPK10, MAPK14, MAPK3, MAPK8, MAPK9, MAPRE1, MAPRE2, MAPT, MARCKS, MARK1, MASTL, MBD1, MCM3, MCPH1, MCRS1, MDH1, MDM2, MEAF6, MED20, MEIOB, METAP1, MIB1, MICALL1, MID2, MIIP, MIS12, MKKS, MKS1, MMP14, MOCOS, MOS, MPDZ, MPHOSPH9, MPLKIP, MRPL47, MTCL3, MTMR11, MTRFR, MTUS2, MYCBP, MYH15, MYO5A, MYO6, MYOG, MZT1, MZT2A, MZT2B, NAA11, NAE1, NAF1, NAGLU, NAV1, NBEA, NCAN, NCAPG, NDE1, NDEL1, NDN, NDRG1, NDRG2, NEDD1, NEDD9, NEK1, NEK2, NEK6, NEUROD4, NFE2L2, NFU1, NGLY1, NHERF1, NHLRC1, NINL, NIT2, NLRP4, NLRP6, NME1, NME1-NME2, NME2, NME7, NOG, NOL6, NPHP4, NPM1, NRAP, NUDT17, NUDT5, NUF2, NUMA1, NUP62, NUP85, OAZ1, ODF2, ODF2L, OFD1, OGG1, OGT, OLA1, ORC2, OSGEP, OTUD5, PACRGL, PACSIN1, PACSIN3, PAFAH1B1, PAG1, PAK1, PAK2, PAN3, PAPOLG, PARD3, PARG, PARP1, PARP2, PARP3, PCDH19, PCDHB15, PCDHGA1, PCM1, PCNT, PCYT2, PDCD6IP, PDCL, PDE4D, PDE4DIP, PDE7A, PDE8B, PDPN, PEAR1, PGD, PGLS, PIBF1, PIK3CA, PIK3R1, PIK3R3, PIM1, PKD2, PKD2L1, PKHD1, PKN1, PKP4, PLA2G3, PLA2G6, PLBD2, PLCB1, PLCD3, PLCG1, PLEKHA7, PLEKHH1, PLEKHS1, PLK1, PLK2, PLK3, PLK4, PML, PNMA5, PNP, PNPLA7, POC1A, POC1B, POC5, PODXL, POLR3H, POTEB, POTEC, POTED, POTEE, POTEF, POTEG, POTEH, POTEM, PPAN, PPARA, PPM1M, PPP1CA, PPP1CB, PPP1CC, PPP1R11, PPP1R12A, PPP1R2, PPP1R42, PPP2CA, PPP2CB, PPP2R3C, PPP4C, PPP4R1, PPP4R2, PPY, PRC1, PRDM15, PRICKLE3, PRKACA, PRKACB, PRKAR2A, PRKAR2B, PRKCB, PRKCE, PRKCQ, PRKD1, PRKD2, PRKD3, PRKN, PROCR, PROM1, PRSS8, PSEN1, PSEN2, PSKH1, PSMA1, PSMB4, PSMC1, PSMD1, PSMD2, PSMD3, PSME1, PSME2, PSRC1, PTAR1, PTK2, PTK2B, PTP4A1, PTPN13, PXDN, PXK, PXN, QRSL1, RAB11FIP1, RAB11FIP3, RAB11FIP4, RAB11FIP5, RAB15, RAB23, RAB3GAP1, RAB3IP, RAB8A, RABEP1, RABL6, RAN, RANBP9, RANGAP1, RAP1GAP2, RAPGEF3, RAPH1, RASSF1, RB1, RBM39, RENBP, REP15, RGCC, RGS14, RHOB, RIC8B, RIOK3, RITA1, RMDN1, RNF103, RNF19A, ROCK2, RPAP3, RPGR, RPGRIP1, RPGRIP1L, RPIA, RPP25, RPS27A, RSPO2, RSRC2, RTTN, RUVBL1, RUVBL2, S100B, SAC3D1, SACK1D, SASS6, SAV1, SAXO6, SBDS, SCLT1, SCN1A, SCNN1B, SCYL1, SDCCAG8, SEMA7A, SERINC5, SERPINA2, SERPINB5, SERPINB6, SERPINC1, SETD3, SF3B3, SFR1, SH2D3A, SH2D5, SHD, SIGLEC6, SIRT2, SKA1, SKP1, SLAIN1, SLAIN2, SLC13A3, SLC31A1, SLC35A5, SLC36A1, SLC51B, SLC6A19, SLC6A4, SLC7A3, SLC8A3, SLF1, SLMAP, SMAD1, SMAD4, SMAD7, SMC3, SNAP91, SNCG, SOCS1, SORBS1, SOS1, SPAG8, SPAST, SPATC1, SPATC1L, SPDYA, SPICE1, SPINK7, SRGN, SSNA1, SSX2IP, STARD9, STAT3, STIL, STK24, STK3, STK32A, STK38L, STX8, STXBP1, SUMF2, SUN2, SYK, SYTL4, TACC1, TACC2, TACC3, TAPT1, TAS1R1, TBC1D31, TBC1D9, TBCCD1, TBCEL, TBX18, TCEA2, TCHH, TCHP, TCL1A, TCP1, TDRKH, TECTA, TEK, TEKT3, TERB2, TEX12, TEX26, TFAP2A, TGFB3, THAP6, THAP7, THG1L, TLN1, TMED5, TMEM132C, TMEM209, TMEM63C, TMEM67, TNFAIP3, TNIP1, TNKS, TNKS2, TNPO1, TNRC6B, TOM1, TOP2A, TOP6BL, TOPBP1, TP53, TPGS1, TPP2, TRAF5, TRAPPC14, TREX2, TRH, TRIM13, TRIM2, TRIM38, TRIP10, TRIP11, TRNT1, TRPC4AP, TRPM2, TSC1, TSEN2, TSKS, TSPYL2, TSPYL5, TSPYL6, TSSK1B, TSSK2, TTC19, TTC8, TTI2, TTK, TTLL10, TTLL4, TTLL5, TUBD1, TUBE1, TUBG1, TUBG2, TUBGCP2, TUBGCP3, TUBGCP4, TUBGCP5, TUBGCP6, TUFT1, TWSG1, TXLNA, TXNDC9, TYSND1, UBASH3B, UBQLN4, UMOD, UNC119, UNC5CL, UQCC6, UQCRH, UQCRHL, URGCP, USF3, USP2, USP37, UXT, VANGL1, VASH1, VAV3, VHL, VMP1, VPS37A, VPS37B, WASF1, WDR35, WDR37, WDR83, WDTC1, WEE2, WRAP73, XPNPEP1, XPO1, XPO7, YIF1A, YPEL1, YPEL2, YPEL4, YPEL5, YWHAB, YWHAE, YWHAQ, ZC3H8, ZCCHC12, ZDHHC24, ZFAND1, ZFP90, ZFP92, ZFYVE26, ZNF112, ZNF267, ZNF274, ZNF280D, ZNF365, ZNF366, ZNF701, ZNF76, ZNF766, ZNRD2, ZRANB3, ZW10
Column: mbc-32-ar4-s006.xlsx-centrosome_DB-symbol
Caption: Click here for additional data file

Genes (657): AASDHPPT, ACO2, ADD2, ADGRL2, AGO1, AGO2, AHI1, AIP, AKAP11, AKTIP, ALDH9A1, ALG13, ALMS1, AMER1, AMOT, AMOTL1, ANKRD26, ANKRD28, ANKRD52, ANKS3, ANXA11, AP2A1, AP2A2, AP2M1, APC, AQR, ARHGAP35, ARHGEF6, ARHGEF7, ARID1B, ARID3A, ARID5B, ARMC9, ATAT1, ATF7IP, AZI2, BAG4, BAG5, BAG6, BBS1, BBS2, BBS4, BBS5, BBS7, BBS9, BBX, BCOR, BCORL1, BEND3, BICD1, BICD2, BIRC6, BLZF1, BRCA2, BRMS1L, BTF3, BTF3L4, C10orf88, C19orf44, C1orf35, C2CD3, CABLES1, CACTIN, CACYBP, CAMSAP1, CAMSAP2, CAMSAP3, CC2D1A, CCDC112, CCDC136, CCDC138, CCDC14, CCDC174, CCDC18, CCDC22, CCDC57, CCDC61, CCDC66, CCDC77, CCDC88A, CCDC92, CCHCR1, CCNB1, CCNB2, CCP110, CCSER2, CCT2, CDC123, CDC20, CDK5RAP2, CDKN2A, CDR2, CDR2L, CELF1, CENPC, CENPH, CEP104, CEP112, CEP120, CEP128, CEP131, CEP135, CEP152, CEP162, CEP164, CEP170B, CEP192, CEP20, CEP250, CEP290, CEP295, CEP350, CEP41, CEP43, CEP44, CEP55, CEP57, CEP57L1, CEP63, CEP72, CEP78, CEP85, CEP85L, CEP89, CEP95, CEP97, CETN3, CFAP410, CHD1, CHD8, CIC, CIP2A, CISD2, CKAP2, CKAP2L, CLASP1, CLSPN, CNOT1, CNOT11, CNOT2, CNTLN, CNTROB, COG4, COMMD1, COMMD2, COMMD3, CPAP, CPSF7, CREBBP, CSNK1D, CSNK1E, CSPP1, CSTF2T, CTNNB1, CTNND1, CUL3, CUL4A, CUL4B, CYLD, DAB2IP, DAPK3, DBT, DDX54, DEAF1, DGKH, DHX35, DIAPH3, DLG5, DNAAF10, DNAAF2, DNAJA1, DNAJC7, DNMBP, DOT1L, DRC4, DSG2, DSP, DTNA, DVL2, DYNC1LI1, DYNLL2, E2F3, E2F4, E2F5, E2F6, EFNB1, EIF4ENIF1, EMSY, ENTR1, EP400, EPB41L5, EPS15, EVI5, EWSR1, EYA4, FAM120A, FAM161A, FAM184A, FAM193A, FBRS, FCHO2, FHIP2A, FIBP, FKBP4, FLII, FLOT1, FOXK1, FOXK2, FTO, FUBP3, GATAD2A, GEN1, GET4, GGA1, GIGYF1, GIT1, GIT2, GOPC, GORASP2, GPATCH1, GPHRA, GPN1, GPRASP2, GPRIN3, GRIP1, GSE1, GTSE1, HAUS1, HAUS2, HAUS3, HAUS4, HAUS5, HAUS6, HAUS7, HAUS8, HDAC3, HECTD1, HELZ, HERC2, HIGD1A, HIVEP1, HMMR, HOOK1, HOOK3, HSP90AB1, HSPA2, HSPA4L, HSPBP1, ICE2, IFFO1, IFFO2, IFT20, IFT22, IFT46, IFT52, IFT54, IFT56, IFT57, IFT74, IFT81, INTS14, IPO8, IQCB1, IQCC, IRS4, ISCA1, ISOC1, ITSN1, JMJD1C, KANSL3, KAT7, KATNA1, KATNAL1, KATNB1, KCNB2, KDELR1, KDM1A, KDM2B, KIAA0232, KIAA0586, KIAA0753, KIAA1217, KIAA1328, KIAA1671, KIF14, KIF20A, KIF2C, KIF7, KIFBP, KIRREL1, KIZ, KLHL8, KMT5B, KNSTRN, LATS2, LCA5, LIN54, LMO7, LRIF1, LRRC49, LRRCC1, LRRFIP2, LSM2, LTV1, LUZP1, LZTS2, MACO1, MAD2L2, MAGED1, MAP1S, MAP3K7, MAP7, MAP7D1, MAP7D2, MAP7D3, MAPK6, MARF1, MBIP, MCC, MCM10, MCM3AP, MCTS1, MECOM, MED1, MED23, MED24, MED4, MFAP1, MGA, MIB1, MIB2, MIF, MIOS, MIPOL1, MIS18BP1, MOB4, MORC4, MPHOSPH9, MTCL1, MTCL2, MTMR4, MTPN, MTUS1, MYBL2, MYH10, MYO5C, N4BP1, N4BP2, NAV1, NBR1, NCKAP5L, NCKIPSD, NCOA2, NCOA6, NCOR1, NCOR2, NDC80, NDE1, NDEL1, NEDD1, NEK1, NEURL4, NFATC3, NFRKB, NIN, NINL, NME1, NME7, NOTCH2, NPHP4, NR2C1, NUDC, NUDCD2, NUDCD3, NUF2, NUP153, NUP160, NUP37, NUP43, NUP98, NYNRIN, OBI1, ODF2, ODF2L, OFD1, OSBPL3, PALLD, PAN2, PASK, PATJ, PAWR, PCF11, PCGF6, PCM1, PCNT, PDCD2L, PDXDC1, PDZD11, PDZRN3, PEF1, PEG10, PELP1, PEX19, PHF14, PHLDB1, PHLDB2, PIBF1, PIK3C2A, PIK3C2B, PIK3R1, PJA2, PKP4, PLEKHA5, PLEKHA7, PLEKHG1, PLEKHH2, PLK1, PM20D2, POC1A, POC1B, POC5, POLR2A, POLR2B, POLR2C, POM121, POM121C, PPFIA1, PPIH, PPP2R3A, PPP5C, PPP6R1, PPP6R2, PRDM2, PRDX1, PRICKLE1, PRKAR1A, PRKAR1B, PROSER3, PRPF18, PRPF3, PRPF38A, PRPF4, PRRC2B, PTPN13, PTPN14, PUM1, PUM2, PUM3, PYCR1, QKI, R3HDM2, RALGAPA1, RALGAPB, RASAL2, RASSF8, RAVER1, RB1, RBBP6, RBL1, RBM20, RBM33, RBM4, RBM5, RBM6, RBX1, RCOR1, RCOR3, RGPD8, RINT1, RNF2, RNF214, RNF216, RNPEP, ROBO1, RPAP2, RPAP3, RPGRIP1L, RREB1, RRM2, RRP8, SACK1B, SACK1H, SANBR, SASS6, SATB2, SAV1, SCAPER, SCLT1, SDCCAG8, SEC16A, SEC24B, SEC24C, SECISBP2, SENP1, SENP2, SFI1, SHCBP1, SHKBP1, SIPA1L1, SIPA1L2, SIPA1L3, SIRT2, SIX4, SLC39A10, SLC4A7, SLMAP, SMG7, SMPD4, SMTNL2, SNX19, SNX29, SPAG5, SPATA2, SPATA24, SPATA2L, SPATS2, SPC25, SPICE1, SQSTM1, SSX2IP, ST13, ST7, STIL, STIP1, STK24, STON2, STRIP1, STRIP2, STRN, STRN3, STRN4, STXBP4, SUGT1, SUPT6H, SUPT7L, SYNJ2, SYNM, TAB1, TAB2, TACC3, TADA3, TAF4, TAF5, TAF6, TAF6L, TAF9, TANC1, TANK, TASOR, TBC1D15, TBC1D17, TBC1D19, TBC1D2B, TBC1D31, TBC1D5, TBCB, TBK1, TBKBP1, TBL1XR1, TCF20, TCHP, TDRD3, TEX9, TFAM, TFAP2A, TFDP1, TJP1, TNIP1, TNPO2, TNRC6A, TNRC6B, TNRC6C, TOGARAM1, TOM1L2, TOP2B, TOP3B, TP53BP2, TRAF7, TRIM13, TRIM24, TRIM26, TRIM27, TRIM36, TRIM37, TRIM41, TRIM56, TRIP6, TRPS1, TSC1, TSG101, TSHZ3, TTC1, TTC12, TTC4, TTC8, TTF2, TTK, TTLL1, TTLL5, TXLNA, TXLNG, TXNDC9, UBE2L3, UBR4, UBR5, UGGT1, UNK, URI1, USP53, USP54, USP9X, UXT, VANGL1, VANGL2, VPS37A, VPS52, VPS53, VPS54, WAC, WASHC3, WASHC4, WASHC5, WDCP, WDR33, WDR6, WDR62, WDR83, WDR90, WRAP73, WWC1, XAB2, XPO5, YEATS2, YLPM1, YTHDC2, ZBTB10, ZBTB9, ZC3H7A, ZCCHC3, ZEB2, ZFHX3, ZFHX4, ZHX1, ZHX2, ZHX3, ZMYM4, ZNF106, ZNF217, ZNF281, ZNF318, ZNF362, ZNF516, ZNF536, ZNF609, ZNF703, ZNF830, ZZZ3
Column: mbc-32-ar4-s006.xlsx-satellite_proximity-symbol
Caption: Click here for additional data file

Genes (337): AAMP, ABCD4, ABCF3, ACAA1, ACD, ACSF2, ACTR1B, ADAMTS10, AKAP8L, AKT2, ALDH3B1, ALKBH6, AMT, ANKRD13D, ANKS3, ANKZF1, AP5Z1, APEH, ARAP1, ARHGAP27, ARHGEF40, ARL16, ASB8, ATG16L1, ATG4A, ATXN7L2, AUP1, AURKB, B4GALT3, BACC1, BCL2L11, BCS1L, BECN1, BEND7, BLTP2, BRAT1, BUD23, C18orf54, C1orf35, CACTIN, CARD19, CAST, CCDC14, CCDC150, CCS, CDAN1, CDK10, CDK11A, CDK20, CDK5RAP3, CELSR2, CENPT, CEP164, CEP295, CFAP410, CHTF18, CIZ1, CLK4, CLN3, CLPTM1L, CNOT6L, COQ8A, CPM, CPNE1, CPSF7, CSK, DAPK1, DBN1, DDAH2, DDX11, DDX27, DDX41, DDX5, DDX55, DENND5A, DGKA, DHPS, DLG4, DNAH14, DNAJB2, DNASE1, DSN1, DUS3L, DVL3, ECSIT, ECT2, EFEMP2, EHBP1L1, EIF2B5, EIF6, ELMOD3, EPB41L2, EPN2, ERAL1, ERBB2, ERMAP, EVA1C, EXOC3, EXOG, EXOSC2, FADS3, FAHD2A, FAM219A, FBRSL1, FCSK, FDX2, FDXR, FHIP2B, FHOD1, FIGNL1, FLAD1, FLOT1, FPGT, GALE, GALT, GDAP1, GGA1, GGA3, GMPPA, GORASP1, GPR162, GPRC5C, GSDMB, GSS, GSTK1, HACL2, HAUS7, HDAC3, HDAC6, HDAC7, HECTD3, HERPUD2, HEY1, HLA-A, HMBS, HNRNPH1, HPS4, HSCB, HTRA2, HYI, IDH3B, IFT172, IFT22, ING4, INTS11, INTS14, JMJD7-PLA2G4B, KAT6B, KLC1, KRIT1, L3MBTL2, LDAH, LIMD2, LIME1, LIMS2, LIN37, LLGL1, MAN2C1, MAP3K12, MAPK10, MAPKBP1, MARF1, MARS1, MED12, MEN1, MFAP2, MIB2, MIIP, MINK1, MMS19, MOV10, MRRF, MTA1, MTX1, MYL6, MYO18A, MYO9B, MZF1, NBPF14, NCOR2, NECAP1, NEK11, NEK6, NFATC4, NKAPD1, NLRC5, NME6, NPRL2, NRBP2, NRP2, NSMF, NT5C, NUBP2, NUP62, NXPE3, P4HB, P4HTM, PCBP4, PCYT2, PFKL, PFKM, PGAP2, PHF1, PHKG2, PIDD1, PIGA, PIGO, PIGT, PLA2G4B, PLAU, PLD3, PLEKHG3, PLK3, PLSCR3, PNPLA2, PNPO, POLL, POLM, POLR2E, POLRMT, PORCN, PPM1M, PPP1R9A, PPP4C, PRKCSH, PRMT5, PSMC3IP, PSME1, PTGES2, PTK7, PYCR2, QTRT1, RABGGTB, RALGAPA1, RAVER1, RCN1, REX1BD, RFC5, RFNG, RGP1, RGS9, RHOT2, RNF123, RNF126, RNF214, RPL10A, RPL13A, RPP21, RPS6KB2, RSRC1, RUSC1, SAMD9L, SAT2, SEC14L2, SEMA3B, SETD2, SFSWAP, SGCE, SH3TC2, SHKBP1, SHMT2, SIDT2, SIGIRR, SIRT6, SKA3, SKIC2, SLC25A39, SLC29A1, SLC35A2, SLC52A2, SLC75A1, SLC7A6, SMARCC2, SMC6, SMIM29, SMUG1, SORBS3, SP140, SPAG5, SPG7, SPSB3, STAT2, STRN4, STUB1, TAF6, TAFAZZIN, TANGO2, TGFB1I1, THAP5, TLE3, TMEM161A, TMEM184B, TMEM94, TMUB2, TNS2, TPM1, TPP1, TRA2A, TRAIP, TRIO, TRMT1, TRMT2B, TSPAN17, TTC31, TTLL3, UBE2T, UBE3A, UBQLN1, ULK3, UQCRC1, USP37, VAMP7, VARS1, VCPKMT, VEGFA, VPS28, WBP1, WDR31, WDR4, WDR45, YIF1B, YIPF3, YJU2B, ZBTB44, ZC3H11A, ZDHHC4, ZFPL1, ZFYVE27, ZMYM5, ZNF276, ZNF37A, ZNF384, ZNF461, ZNF585B, ZNF692, ZNF7, ZNF827
Column: mbc-32-ar4-s005.xlsx-A5SS-GeneID
Caption: Click here for additional data file

Genes (335): AAMP, ABCD4, ABCF3, ACAA1, ACD, ACSF2, ACTR1B, ADAMTS10, AKAP8L, AKT2, ALDH3B1, ALKBH6, AMT, ANKRD13D, ANKS3, ANKZF1, AP5Z1, APEH, ARAP1, ARHGAP27, ARHGEF40, ARL16, ASB8, ATG16L1, ATG4A, ATXN7L2, AUP1, AURKB, B4GALT3, BACC1, BCL2L11, BCS1L, BECN1, BEND7, BLTP2, BRAT1, BUD23, C18orf54, C1orf35, CACTIN, CARD19, CAST, CCDC14, CCDC150, CCS, CDAN1, CDK10, CDK11A, CDK20, CDK5RAP3, CELSR2, CENPT, CEP164, CEP295, CFAP410, CHTF18, CIZ1, CLK4, CLN3, CLPTM1L, CNOT6L, COQ8A, CPM, CPNE1, CPSF7, CSK, DAPK1, DBN1, DDAH2, DDX11, DDX27, DDX41, DDX5, DDX55, DENND5A, DGKA, DHPS, DLG4, DNAH14, DNAJB2, DNASE1, DSN1, DUS3L, DVL3, ECSIT, ECT2, EFEMP2, EHBP1L1, EIF2B5, EIF6, ELMOD3, EPB41L2, EPN2, ERAL1, ERBB2, ERMAP, EVA1C, EXOC3, EXOG, EXOSC2, FADS3, FAHD2A, FAM219A, FBRSL1, FCSK, FDX2, FDXR, FHIP2B, FHOD1, FIGNL1, FLAD1, FLOT1, FPGT, GALE, GALT, GDAP1, GGA1, GGA3, GMPPA, GORASP1, GPR162, GPRC5C, GSDMB, GSS, GSTK1, HACL2, HAUS7, HDAC3, HDAC6, HDAC7, HECTD3, HERPUD2, HEY1, HLA-A, HMBS, HNRNPH1, HPS4, HSCB, HTRA2, HYI, IDH3B, IFT172, IFT22, ING4, INTS11, INTS14, JMJD7-PLA2G4B, KAT6B, KLC1, KRIT1, L3MBTL2, LDAH, LIMD2, LIME1, LIMS2, LIN37, LLGL1, MAN2C1, MAP3K12, MAPK10, MAPKBP1, MARF1, MED12, MEN1, MFAP2, MIB2, MIIP, MINK1, MMS19, MOV10, MRRF, MTA1, MTX1, MYL6, MYO18A, MYO9B, MZF1, NBPF14, NCOR2, NECAP1, NEK11, NEK6, NFATC4, NKAPD1, NLRC5, NME6, NPRL2, NRBP2, NRP2, NSMF, NT5C, NUBP2, NUP62, NXPE3, P4HB, P4HTM, PCBP4, PCYT2, PFKL, PFKM, PGAP2, PHF1, PHKG2, PIDD1, PIGA, PIGO, PIGT, PLA2G4B, PLAU, PLD3, PLEKHG3, PLK3, PLSCR3, PNPLA2, PNPO, POLL, POLM, POLR2E, POLRMT, PORCN, PPM1M, PPP1R9A, PPP4C, PRKCSH, PRMT5, PSMC3IP, PSME1, PTGES2, PTK7, PYCR2, QTRT1, RABGGTB, RALGAPA1, RAVER1, RCN1, REX1BD, RFC5, RFNG, RGP1, RGS9, RHOT2, RNF123, RNF126, RNF214, RPL10A, RPL13A, RPP21, RPS6KB2, RSRC1, RUSC1, SAMD9L, SAT2, SEC14L2, SEMA3B, SETD2, SFSWAP, SGCE, SH3TC2, SHKBP1, SHMT2, SIDT2, SIGIRR, SIRT6, SKA3, SKIC2, SLC25A39, SLC29A1, SLC35A2, SLC52A2, SLC75A1, SLC7A6, SMARCC2, SMC6, SMIM29, SMUG1, SORBS3, SP140, SPAG5, SPG7, SPSB3, STAT2, STRN4, STUB1, TAF6, TANGO2, TGFB1I1, THAP5, TLE3, TMEM161A, TMEM184B, TMEM94, TMUB2, TNS2, TPM1, TPP1, TRA2A, TRAIP, TRIO, TRMT1, TRMT2B, TSPAN17, TTC31, TTLL3, UBE2T, UBE3A, UBQLN1, ULK3, UQCRC1, USP37, VAMP7, VARS1, VCPKMT, VEGFA, VPS28, WBP1, WDR31, WDR4, WDR45, YIF1B, YIPF3, YJU2B, ZBTB44, ZC3H11A, ZDHHC4, ZFPL1, ZFYVE27, ZMYM5, ZNF276, ZNF37A, ZNF384, ZNF461, ZNF585B, ZNF692, ZNF7, ZNF827
Column: mbc-32-ar4-s005.xlsx-A5SS-geneSymbol
Caption: Click here for additional data file

Genes (484): AAMP, ABCA7, ABCD4, ABHD16A, ABTB1, ACBD5, ACD, ACP2, ACSL4, ACY1, ADA, ADAMTS7, AGPAT3, AGTRAP, ALAD, ALKBH6, ALPK1, ANKRD11, ANKRD13D, ANKRD42, ANKZF1, AP1M1, AP5Z1, ARAP1, ARAP3, ARFRP1, ARHGEF40, ARL16, ARPC1B, ASB8, ATP11A, ATP13A1, ATXN2L, ATXN7L3, AUP1, AUTS2, AZIN2, B4GALNT1, B4GALT3, BCL3, BMP1, BRAT1, BRD1, BRMS1, BTN2A1, BTN2A2, BTN3A1, BTN3A2, C1S, C1orf159, C1orf35, C21orf58, C2CD2L, C4orf36, CACNB3, CAMK2D, CAP1, CAPRIN2, CARD19, CBARP, CCDC107, CCDC150, CCDC88A, CCNJ, CD151, CDC27, CDK10, CDK18, CENPT, CENPV, CEP131, CEP170, CEP170B, CEP97, CERS5, CFAP119, CFAP410, CHD4, CIART, CIITA, CIRBP, CIT, CKLF-CMTM1, CLCN6, CLMB, CLMP, CNOT2, CNTROB, COMMD3, COX11, CPNE1, CPSF7, CSF1, CSK, CTNND1, CTSA, CUX1, CYP2R1, D2HGDH, DAG1, DCAF15, DCTN2, DCXR, DDIT3, DDR1, DDT, DDX11, DDX39B, DDX41, DDX56, DEF8, DENND10, DGKA, DGKZ, DGUOK, DMTN, DNAJB2, DOCK9, DRC4, DRG2, DUS3L, DYNC2H1, DYRK1B, E2F3, E4F1, ECH1, ECHDC2, ECI2, EDF1, EGFL8, EHBP1L1, EI24, EIF2A, EIF2B5, ELMO2, EMC9, EP400, EPB41L3, ERBB2, ERGIC3, ERMARD, FADS3, FAM131B, FAM219B, FBLIM1, FCHSD1, FGFR1, FN1, FOXM1, FTH1, G3BP1, GALT, GCOM1, GFUS, GIT1, GLI2, GLYR1, GMIP, GMPPA, GOLGB1, GORASP1, GPATCH4, GPS2, GSTK1, GTF2H4, GTF2IRD1, GTPBP3, HACL2, HDAC10, HDAC4, HDAC7, HECTD1, HECW2, HLA-A, HM13, HMG20B, HMGN1, HRAS, HSF1, HTD2, IDH3G, IFFO1, IFI27L1, IFT140, IKBKG, ILF3, ILK, INPPL1, INTS11, INTS3, INTU, IRAG2, IRF3, ISOC2, ITFG2, ITGA3, JMJD6, JTB, KANSL3, KDM2B, KDM5C, KIRREL1, KMT2C, KRABD3, KRT15, KRT80, LETM2, LIMD2, LIME1, LIMS2, LLGL1, LMBR1L, LMO7, LRCH4, LRRC41, LYPLAL1, MAN1B1, MAP2K7, MAP4K4, MAP7D1, MAPKBP1, MARK3, MARS1, MDM4, METTL26, MFSD8, MIB2, MKS1, MLH1, MLLT10, MLST8, MMS19, MOV10, MPDU1, MPPE1, MPV17, MRC2, MRPL55, MSTO1, MTCL1, MTG1, MTMR11, MUC1, MUS81, MYBBP1A, NAGPA, NAP1L4, NAPRT, NAXD, NCAPH, NCKAP5L, NDUFA3, NDUFV1, NECAP1, NELFCD, NEURL4, NLRC5, NR1H3, NR2C2, NSUN5, NUBP2, NUP214, NUP62, NVL, OSBPL7, P2RX4, PABIR2, PAM16, PANK4, PAXX, PBXIP1, PDCD6IP, PER3, PEX1, PFAS, PFDN5, PFKL, PGS1, PHF19, PHF21A, PHF23, PICK1, PIK3CD, PIP5K1A, PITPNM1, PLA2G15, PLCD4, PLD2, PLD3, PLEKHG2, PLEKHG3, PLEKHH3, PLXNB1, PLXND1, PMM1, PNPLA8, POLG, POLK, POLR2E, PORCN, PPIP5K1, PPP4R1, PPWD1, PQBP1, PRDM16, PRPF40B, PRR13, PRUNE1, PSME2, PTK7, PTPRF, PUM1, QTRT1, RAB34, RACK1, RAD51C, RAD9A, RALGAPB, RANBP10, RANGRF, RAPGEF3, RASAL2, RBM23, RBM42, RBM5, RELA, RHBDF1, RHOT2, RMP64, RNASEK, RNF31, RNPEPL1, RPAIN, RPL10A, RPL22L1, RPLP0, RPS6KA4, RPS6KB2, RUSC1, S100A13, SCAF11, SCN5A, SCRN3, SCYL1, SDF4, SEC14L1, SEC24C, SECISBP2, SEH1L, SEPTIN7, SETD5, SF1, SFT2D1, SGCE, SH3PXD2B, SH3TC1, SHISA5, SHKBP1, SIRT6, SIRT7, SKIC2, SLC20A1, SLC25A24, SLC25A39, SLC35A5, SLC35B1, SLC35H1, SLC37A2, SLC38A7, SLC43A3, SLC44A1, SLC44A3, SLC52A2, SLC66A1, SLC8A1, SLC8B1, SLTM, SMPD4, SMTN, SNX5, SPAG7, SPG7, SRGAP2B, ST6GALNAC4, STARD3, STAT6, STIL, STING1, STK11, STK33, STRADA, STRIP1, SUPT20H, SYNE1, SYNGAP1, SYNJ1, TAF1C, TAF6, TASOR, TATDN3, TCF20, TCF3, TEDC1, THAP7, THY1, TIAL1, TJAP1, TMEM116, TMEM127, TMEM141, TMEM147, TMEM161A, TMEM164, TMEM237, TMEM25, TMEM259, TMEM263, TMEM44, TMEM50B, TMEM63A, TMEM63B, TMEM91, TMEM94, TNPO2, TOE1, TONSL, TOP3B, TPM2, TPP1, TRABD, TRAF4, TREX2, TRIM16, TRIM33, TRIP10, TRIP12, TRIP6, TRIQK, TRMU, TRPC4AP, TSC2, TSLIG1, TTC23, TTC31, TUBGCP6, TXN2, TXNRD2, U2AF1L4, UBE3A, UBXN11, UROD, USP19, USP33, USP36, VARS2, VPS28, WDR13, WDR27, WDR31, WDR45, WDR54, WDR62, WHR1, WWC1, XAB2, YPEL5, ZBTB38, ZDHHC13, ZNF106, ZNF133, ZNF202, ZNF232, ZNF446, ZNF493, ZNF544, ZNF557, ZNF598, ZNF692, ZNF746, ZNF780B, ZNF839, ZNF846, ZNF875, ZUP1
Column: mbc-32-ar4-s005.xlsx-A3SS-GeneID
Caption: Click here for additional data file

Paper: PMC8684746 (part 1 of 2)
